Paper: PMC8329871
Source: Rummagene, which extracts columns of genes from supplementary tables. Genes are given as human symbols even where the study used another organism, and not in the table's order.

Column: JEM_20200667_TableS1.docx-0-Cluster_0_Endothelial_Cell-1_1
Caption: cytometry (Fig. S1, A and B) and single-cell RNA sequencing (Fig. S1, D–G; and **Table S1**)  shows differential gene expression used to identify unique cell clusters during human ischemic cardiomyopathy  Click here for additional data file
Genes (148): IL1B, APOD, S100A9, SCD5, AIF1, COX4I2, DSTN, LYZ, PECAM1, RGS5, SORBS2, FCER1G, CPE, MS4A6A, IL33R, CXCL8, GNLY, HIGD1B, TNNI3, GSN, ADIRF, ACTA1, C1QB, IL7R, MFAP5, CLU, FABP5, HSPB6, SERPINF1, SELP, MGP, EGFL7, EFEMP1, COL1A2, CD68, MYL2, RAC2, KLRD1, AREG, RAMP3, EDN1, LHFPL6, ABCC9, GZMH, GJA4, CD8A, FAM162B, HCST, GZMA, CFH, C1QA, MTHFD2, LEPR, MYH11, TNNT3, GDF7, HOPX, CD37, BMP4, DCN, CXCR4, C1QC, PTPRC, MMP2, MAP1B, DPT, NKG7, CXCL2, DES, AGT, CCL5, SLC6A4, S1PR1, KLRB1, PLN, NHERF2, CD69, CCDC80, TYROBP, ISYNA1, NRG1, BCL2A1, CDH11, LTBP2, ID1, COXFA4L2, TMEM88, SAT1, CST7, CLDN5, POSTN, RAMP2, CD3E, PRELP, ITM2A, PDGFRB, CD7, MFAP4, AQP1, CALD1, CD52, GZMB, LST1, ANKRD1, NPR3, CRYAB, PRF1, PCOLCE2, CORO1A, CD3D, RBP7, KCNJ8, NPPA, COL1A1, NOTCH3, ELN, THBS4, TPM2, CMC1, TNNT2, CCL3, FABP4, TCAP, HLA-DRA, XCL1, TNNC1, CRIM1, ICAM2, MS4A7, EMCN, CA4, TAGLN, LUM, CLDN11, ACTA2, SPARC, VWF, STEAP4, MYL9, CTSW, BMX, IFI27, S100A8, CFD, CCN2, CCL4, EPS8, CXCL3
